Paper: PMC8119213
Gene lists read by software from the paper's tables and supplementary files (Rummagene). Names were converted to human gene symbols, whatever the organism studied; row order is not kept.

Column: jciinsight-6-141023-s089.xlsx-Supplemental_Data_2-Unnamed_2
Caption: Supplemental data 2
Genes (209): CD27 TRIM5 GZMB BACH1 SERPINB6 CDSN CD274 PLXNA4 LAG3 ZBTB16 KLK10 HMOX1 CD5 TNFSF12 PRKCQ TEK CCL19 NOMO1 VEGFC CXCL5 CD164 MGMT ALDH1A1 TNFRSF12A EGF RTN4R AREG DIABLO BTN3A2 TYMP CLMP CCL8 FBP1 VEGFA ADGRE2 ANGPT2 CDH2 CD244 CNTNAP2 GHRL CLEC4G IL5 STC1 SPRY2 SUMF2 METRNL CD2AP CANT1 MEP1B ANXA4 CLEC6A CXCL1 ADGRG2 DCBLD2 MILR1 LRIG1 IRAK1 CXCL13 DCTN1 SEMA3F MMP12 SSC4D IL12A PDCD1LG2 CXCL8 ITGB6 HSD11B1 APLP1 TRIM21 PPP1R2 ANGPTL1 NECTIN2 CCL13 TRAF2 CXADR IL12RB1 TXNDC5 SH2B3 PRDX3 PRDX5 HDGF FCRL6 DDC IL12B SH2D1A LILRA5 PRDX1 CD1C ENO2 TNFSF10 EDAR ITGA11 PDCD1 CXCL10 HEXIM1 IL18 EGLN1 ANXA11 PILRB CD40 ENPP7 IL6 TINAGL1 NCR1 ENTPD5 CD4 HNMT CD83 GRAP2 TNFRSF9 ANGPT1 PIK3AP1 PPP1R9B CLEC4C NADK NPTXR TPSAB1 TYRO3 SDC4 SNAP23 LRP11 GALNT3 IRF9 CCL23 REG4 TGFB1 GZMA IGFBPL1 ROR1 FCRL1 CDHR5 PSIP1 COMT MASP1 CCL2 CD40LG FKBP4 CCL7 CCDC80 ANGPTL7 FAM3C DCN ICOSLG CASP8 ITGA6 HGF ACP6 RNASE3 TFF2 CXCL9 CRKL NPDC1 LAMP3 PGF MCFD2 USP8 KYAT1 LILRB4 NPPB SIT1 TREM1 NTF4 CLEC4D VCAN TANK FASLG CLEC5A CCL17 QDPR KRT19 CXCL11 APEX1 GAL CTSO KLRD1 GZMH PDGFB CKAP4 PTH1R PAG1 CCL4 CA13 ITM2A RIGI IL10 CCL20 SOST CA9 CLSTN2 CHRDL2 EIF4G1 TNFSF14 ADA HCLS1 DAPP1 DPP7 CRTAM CX3CL1 IL7 CD8A BAG6 CCL3 TNFRSF4 TSHB THOP1 DFFA GLB1 FAM3B CLEC7A
